Gene lists read by software from the paper's tables and supplementary files (Rummagene). Names were converted to human gene symbols, whatever the organism studied; row order is not kept.

Genes (90): NCAM1 TRIM34 HLA-B GBP5 SOCS3 IRF2 CAMK2B MID1 HLA-DRB1 TRIM14 TRIM3 IRF1 TRIM17 TRIM31 TRIM46 HLA-DPB1 HLA-DRA OAS1 CAMK2A IFI30 TRIM21 TRIM35 IFNG GBP6 SUMO1 IRF9 IRF3 IFNGR2 B2M TRIM68 MT2A GBP4 TRIM26 PIAS1 CD44 PTPN2 STAT1 OAS3 PTPN6 HLA-DQB1 HLA-DQA2 OAS2 TRIM8 HFE HLA-DQB2 TRIM10 HLA-G GBP1 IRF5 TRIM29 HLA-C IFNGR1 PTPN1 PTPN11 ICAM1 HLA-A CAMK2G JAK2 PRKCD PTAFR TRIM38 OASL CIITA IRF7 TRIM62 HLA-DQA1 GBP2 FCGR1A HLA-DPA1 IRF6 IRF8 TRIM22 HLA-F IRF4 TRIM45 TRIM5 HLA-DRB5 TRIM6 HLA-E CAMK2D VCAM1 JAK1 GBP3 SOCS1 TRIM2 TRIM48 SP100 GBP7 TRIM25 PML
Column: NIHMS1523294-supplement-3.xlsx-gamma_A3A-IFN_gamma_A3A; NIHMS1523294-supplement-3.xlsx-gamma_A3B-IFN_gamma_A3B
Caption: three independent LUAD datasets (Imielinski et al., 2012; Jamal-Hanjani et al., 2014; Network, 2014) (**Table S5**)

Paper: PMC6461561 (part 5 of 5)
